Gene lists read by software from the paper's tables and supplementary files (Rummagene). Names were converted to human gene symbols, whatever the organism studied; row order is not kept.

Genes (18): BCOR ARID1A ANK3 BCL2 BCL6 ALK BIRC3 ATRX ARID2 BRAF ASXL1 CARD11 ABL1 ACTR5 ATM CALR ABL2 TNFSF13B
Column: sj-docx-1-tah-10.1177_20406207241279533.docx-0-ABCA12

Genes (17): CEBPA CXCR4 IL3RA CCND1 CD101 CREBBP CRBN CDKN2A CXCL12 CSF1R CSF3R CDC27 CUX1 CDK4 CRLF2 CCND3 CHD1
Column: sj-docx-1-tah-10.1177_20406207241279533.docx-0-CBL

Genes (18): DNMT3A EZH2 DNM2 TENT5C EGFR MECOM DNMT1 DDX3X EBF1 EPHA7 DDB1 ETV6 FAT1 DIS3 EP300 EED DDX18 ECT2L
Column: sj-docx-1-tah-10.1177_20406207241279533.docx-0-CYLD

Genes (18): JAK1 GATA1 ID2 IDH2 IL7R IDH1 FBXW7 IRF6 HMGA2 GATA2 GNAS HMGB1 IRF4 GATA3 FGFR3 JAK2 FLT3 HRAS
Column: sj-docx-1-tah-10.1177_20406207241279533.docx-0-FAT4

Genes (17): MAP2K1 MTAP MMD2 KMT2A KIT KDM6A LMO1 MEF2B KMT2C MN1 KMT2E MPL LMO2 KDM5A KDM2B MDM2 KRAS
Column: sj-docx-1-tah-10.1177_20406207241279533.docx-0-JAK3

Genes (17): NOTCH1 NT5C2 NOTCH2 PAX5 FEN1 PHF6 MYH11 PDGFRA PDGFRB NPM1 PICALM NUP98 MYD88 PKM PRDM1 PRMT5 NRAS
Column: sj-docx-1-tah-10.1177_20406207241279533.docx-0-MYC

Genes (19): SF1 SF3A1 PTEN RAD21 RELN SOCS1 SAMHD1 SH2B3 RHOA PTPN11 ROS1 SOX4 RUNX1 SF3B1 RUNX2 RB1 SETBP1 SPI1 SETD2
Column: sj-docx-1-tah-10.1177_20406207241279533.docx-0-PRPF40B

Genes (14): SYK U2AF1 TCF3 TET2 TET1 SUZ12 TP53 STAG1 TAL1 STAG3 TLX3 TRAF3 TNFAIP3 STAG2
Column: sj-docx-1-tah-10.1177_20406207241279533.docx-0-SRSF2

Genes (6): WT1 ZEB2 XBP1 XPO1 NSD2 ZRSR2
Column: sj-docx-1-tah-10.1177_20406207241279533.docx-0-UBA2

Genes (55): RAD21 MYC TET2 EZH2 DDX18 ABL1 TET1 IDH1 ASXL1 ARID1A TP53 ECT2L SPI1 TENT5C EP300 HAVCR2 KMT2C RUNX1 ABCA12 KIT SH2B3 RELN KRAS IDH2 JAK2 KDM6A STAG2 CD101 DNMT3A IL3RA CALR NPM1 CREBBP PDGFRB SRSF2 CSF3R FAT1 BCL2 BCOR ETV6 KMT2A TNFAIP3 GATA2 U2AF1 TNFSF13B IKZF1 SYK IRF6 KDM5A CCND3 ACTR5 PTPN11 SF3A1 DNMT1 CEBPA
Column: sj-docx-1-tah-10.1177_20406207241279533.docx-1-Mutation_no

Paper: PMC11439168
